Source: Rummagene, which extracts columns of genes from supplementary tables. Genes are given as human symbols even where the study used another organism, and not in the table's order.

Genes (14): ABCC8, HNF1A, INS, PAX4, CEL, PDX1, GCK, KLF11, NEUROD1, BLK, HNF1B, HNF4A, KCNJ11, APPL1
Column: yujm-2019-00409.nxml--MODY_gene
Caption: disease were identified. To date, MODY-associated mutations have been reported in 14 different genes (**Table 1**)  Genes related to MODY and clinical characteristics of each MODY subtypeHNF4AGCKHNF1APDX1HNF1BNEUROD1KLF11CELPAX4INSBLKABCC8KCNJ11APPL1

Paper: PMC6986955
